Source: Rummagene, which extracts columns of genes from supplementary tables. Genes are given as human symbols even where the study used another organism, and not in the table's order.

Genes (144): MAML1, SOBP, TROAP, DAZAP1, BRCA2, SCNM1, R3HDM2, HDX, ALMS1, RAVER1, TPRN, RRP36, TET2, HROB, CHTF8, RBM42, CSNK1E, PRRC2B, AUTS2, VPS37B, TRIM8, ZNF185, CIC, MCM10, RBM33, NCOR2, ATP6V1F, PRR12, NDUFAF4, SNRPE, ATR, RESF1, NCOA2, CEP85, GPS2, CEP20, ATXN2L, IP6K2, AMOT, CKAP2L, TCHP, TIAL1, FYTTD1, EYA4, ZNF608, BCOR, SENP2, PRMT2IP, ZC3H3, LDB1, JUN, TAB3, RBM12, UFM1, RAD51C, FAM222B, TNRC6C, CDKN2AIP, LRIG2, TLE5, NCOA3, MCRIP2, FOXJ3, PSPC1, RBM14, MED15, SF3B4, GTF2A1, KBTBD13, PLK1, QKI, SF1, UBE2L3, BICRA, AURKA, PDRG1, LRRC42, PELP1, DYNC2LI1, MPHOSPH9, MLF1, CPSF6, MED27, TNRC6B, UBN2, WDR25, CIZ1, UNG, SFPQ, MIDEAS, NCOA1, WDR74, PUM2, CDC20, ARNT, ZNF609, ZNF503, TRAPPC5, JMJD1C, PEF1, TNRC6A, YJU2B, WDR33, ZMIZ2, SPATA2, NUDT21, RBM4, SPTY2D1, CBX4, FBRSL1, CHTOP, DTX2, BCL9, CREBBP, GARRE1, SPATS2L, ZNF703, EWSR1, AMOTL1, ZMIZ1, KHDC4, MED6, PROSER1, ZWINT, CCDC120, ATXN1L, TAF9, PLK4, ATN1, RBM4B, RFX7, TCF3, FBRS, ATP13A3, MAGED1, GSE1, RC3H1, R3HDM1, CNOT4, UTP11, CCNK, HSPB1, EP300, SNRPC
Column: 41467_2024_45683_MOESM4_ESM.xlsx-156_high_conf_EYA4_interactors-Gene_names

Genes (54): ZWINT, PIN1, CPEB4, CKAP2L, CCNB2, EWSR1, NEK2, PLK1, ATR, VRK1, CKAP2, PLK4, CDC20, CYLD, CDC25C, STIL, BANF1, PAXIP1, CSNK1A1, BRCA2, CEP85, KMT5A, TROAP, CDC7, YTHDF2, PUM2, RAD51C, E2F7, UBE2C, POLDIP2, ZBTB33, GTSE1, UBAP2L, PIAS1, SPDL1, CEP131, TRIM8, FBXO5, CEP55, WAC, MIS18BP1, CEP295, TAOK3, TCHP, ZNF207, AURKA, PPP6C, LRIF1, RBBP8, CDK13, CEP20, RAE1, RBL1, BUB1
Column: 41467_2024_45683_MOESM4_ESM.xlsx-54_mitotic_proteins-Proteins_Log2_1_fold_enriched_in_BioID_EYA4_data_with_a_known_role_in_centrosomes_spindle_mitosis

Genes (46): FANCD2, YWHAG, PPA1, LAMP1, EXOC6, AATF, STRN3, UBA1, RBP4, AGL, TRIM25, EIF3L, FLOT2, SH3GLB1, PARP1, MELTF, PLK1, VCP, PCDH10, NEDD4L, NDUFS1, GTF2I, STRN4, SERPINF2, CACNA2D1, CD109, ABCE1, MICAL3, TXN, MYO5C, CRNKL1, TOM1, MYO1E, RPL21, SEPTIN9, HDAC1, AP2A1, CYFIP2, CCDC22, TCF25, KIFBP, EPS8, KRT2, MME, CCDC138, WASF3
Column: 41467_2024_45683_MOESM4_ESM.xlsx-pY_MS-all_enriched_proteins-Gene_names

Paper: PMC10869800
